Source: Rummagene, which extracts columns of genes from supplementary tables. Genes are given as human symbols even where the study used another organism, and not in the table's order.

Genes (5): BAX, CRP, GAPDH, BCL2, ICAM1
Column: fvets-11-1383291.nxml-Table_3-Antibodies

Paper: PMC11111996
